Paper: PMC7275212
Source: Rummagene, which extracts columns of genes from supplementary tables. Genes are given as human symbols even where the study used another organism, and not in the table's order.

Column: BMRI2020-1630102.nxml--Gene_symbol
Caption: were selected for further study, as shown in the network in Figure 5 and **Table 4**  Information on hub genesIL-6CASP3MAPK8VEGF-AEGFRMYCESR1CCND1FOSERBB2ARRELAPPARGNOS3PGRCASP8CAV1AHRICAM1HIF-1αCASP9RB1CYP3A4NFE2L2NFKBIANQO1
Genes (25): AHR AR CASP3 CASP8 CASP9 CAV1 CCND1 CYP3A4 EGFR ERBB2 ESR1 FOS ICAM1 IL6 MAPK8 MYC NFE2L2 NFKBIA NOS3 NQO1 PGR PPARG RB1 RELA SETD2
